Source: Rummagene, which extracts columns of genes from supplementary tables. Genes are given as human symbols even where the study used another organism, and not in the table's order.

Genes (6): PDGFC PDGFRA PDGFA PDGFRB PDGFD PDGFB
Column: CMMM2022-6221673.pdf-2-Unnamed_8

Paper: PMC8920641
